Source: Rummagene, which extracts columns of genes from supplementary tables. Genes are given as human symbols even where the study used another organism, and not in the table's order.

Genes (1589): A4GALT, AASS, ABCC4, ABCC8, ABCD4, ABCE1, ABCF2, ABCF3, ABCG2, ABHD13, ABHD17C, ABHD5, ABHD6, ABI1, ABI3, ABI3BP, ABL1, ABLIM3, ACAA2, ACAD8, ACADVL, ACER3, ACIN1, ACKR1, ACO2, ACOT9, ACOX1, ACSL4, ACSL5, ACSS2, ACTB, ACTR1B, ACVR1B, ACVR2A, ADAMTS1, ADAMTS4, ADAMTS9, ADAR, ADGRG1, ADGRG6, ADI1, ADRM1, AEBP1, AEN, AFAP1L1, AFF1, AGAP6, AGGF1, AGO1, AHCYL1, AIDA, AIP, AK2, AK4, AKIRIN1, ALCAM, ALDH1A1, ALDH7A1, ALG3, ALG5, ALKBH5, AMOTL1, AMOTL2, ANAPC15, ANGPTL4, ANKFY1, ANKRD17, ANKRD40, ANKRD50, ANXA2, ANXA4, ANXA6, AOPEP, AP1B1, AP2B1, AP2S1, AP3B1, AP3D1, AP4M1, AP5Z1, APBB2, APEX2, APIP, APLP2, APMAP, APOL1, APOL6, ARAP2, ARF4, ARFRP1, ARHGDIB, ARID2, ARIH1, ARK2N, ARL1, ARL4D, ARL5B, ARMC1, ARMCX6, ARNT, ARPC1A, ARRDC3, ASAP1, ASAP2, ASL, ASRGL1, ASS1, ATAD1, ATF2, ATF4, ATG101, ATG7, ATG9B, ATMIN, ATOSA, ATP11B, ATP1A1, ATP2C1, ATP6V0D1, ATP6V1B2, ATRN, ATXN2, B3GAT3, B4GALT1, B4GALT3, B4GALT5, BAG1, BAG3, BAP1, BAZ1A, BAZ1B, BAZ2A, BAZ2B, BCAP29, BCAR1, BCKDK, BCL6, BCL7B, BCR, BDKRB2, BET1L, BHLHE40, BICD1, BIRC3, BIVM, BLZF1, BMAL2, BMPR2, BMS1, BNIP2, BRMS1, BSDC1, BTBD1, BTN2A2, C1D, C1QTNF1, C1R, C1S, C2CD4B, C7, C9orf85, CAB39, CADPS2, CALM2, CALM3, CALR, CAMLG, CAPN1, CAPN7, CAPNS1, CARD6, CARHSP1, CASKIN2, CASP4, CASP7, CBFA2T2, CBFA2T3, CBFB, CBL, CBLB, CBX5, CC2D2B, CCDC22, CCDC68, CCDC71L, CCDC86, CCDC90B, CCDC93, CCL2, CCL23, CCM2L, CCND2, CCND3, CCNH, CCT4, CCT7, CCT8, CCZ1, CD109, CD14, CD320, CD47, CD55, CD59, CD63, CD9, CD93, CDA, CDC25B, CDC42BPB, CDK2, CDK6, CEACAM1, CEACAM19, CEBPZ, CEMIP2, CENPT, CEP104, CEP192, CEP57, CERS5, CETN2, CETP, CFAP36, CFI, CFP, CGRRF1, CHCHD7, CHD1, CHD1L, CHD2, CHD7, CHMP7, CHPT1, CIAPIN1, CINP, CIZ1, CKAP4, CKAP5, CLASP1, CLEC16A, CLIC2, CLIC4, CLIP1, CLK3, CLP1, CLPB, CLPTM1L, CLTC, CLU, CMAS, CMC1, CMIP, CMKLR1, CMSS1, CNDP2, CNKSR3, CNOT12, CNOT2, CNOT4, CNPY3, CNRIP1, CNTNAP3B, COA1, COA5, COG1, COL4A2, COMMD1, COP1, COPA, COPS3, COPS5, COPS8, COTL1, CPD, CPE, CPEB3, CPEB4, CPLANE1, CPSF2, CPSF7, CRELD1, CRTC2, CRTC3, CRYL1, CSF2RB, CSF3, CSNK1A1, CSNK1D, CSRP1, CSRP2, CSTF1, CTBP2, CTC1, CTDNEP1, CTDSPL, CTNNB1, CTNNBL1, CTSL, CTSS, CUTC, CXCL1, CXCL10, CXCL2, CXCL3, CXCL8, CYP1B1, CYP2U1, CYP4B1, CYREN, CYTH1, DAAM1, DAB2, DAP, DAPK1, DBNL, DCAF13, DCAF16, DCTD, DCTN4, DCXR, DDA1, DDB1, DDR2, DDX21, DDX23, DDX49, DDX56, DEDD, DENND1A, DENND2D, DENND3, DENND4B, DESI1, DGKH, DHDDS, DHRS7B, DHX15, DHX32, DHX36, DHX38, DIDO1, DIXDC1, DKK3, DLC1, DLG1, DNAJA2, DNAJB11, DNAJB4, DNAJC17, DNAJC2, DNAJC21, DNAJC5, DNASE1L3, DNASE2, DNMBP, DPY19L4, DPYD, DPYSL2, DRAM2, DROSHA, DTWD1, DUS3L, DUSP23, DUSP5, DYNC1LI1, DYRK1A, E2F4, EDC3, EDEM1, EFHC1, EFHD2, EFTUD2, EGFR, EGLN3, EHD1, EHMT1, EIF1AY, EIF2B2, EIF2B5, EIF2S2, EIF2S3, EIF3A, EIF3C, EIF3I, EIF4EBP1, EIF4G1, ELL, ELMO1, ELN, ELP1, ELP5, EMC2, EMC8, EML3, EMSY, ENAH, ENDOD1, ENO1, ENPP4, EOLA1, EPB41L4A, EPHB4, EPRS1, EPS15, ERAL1, ERAP2, ERGIC2, ERMP1, ERP44, ESYT1, ESYT2, ETF1, EVA1C, EXOC2, EXOC3, EXOSC2, EXT1, EYA3, EZR, F2R, FAABTP, FABP5, FAF2, FAM107A, FAM110A, FAM114A2, FAM124A, FAM162A, FAM167B, FAM171A1, FAM193A, FAM20B, FAM228B, FAM234A, FAR2, FARP1, FASTK, FBH1, FBXL7, FBXO21, FBXO31, FBXO9, FCHSD2, FDFT1, FES, FGFR1OP2, FGR, FHIP1B, FHIP2B, FIZ1, FKBP15, FKBP1A, FKBP5, FKRP, FLNA, FLNB, FMR1, FN3KRP, FNDC3B, FNIP2, FOSL2, FOXK2, FSTL3, FTH1, FTL, FTSJ1, FUBP1, FUBP3, FUCA2, FUNDC1, FURIN, FYN, FYRD1, G2E3, GADD45B, GALNT2, GANAB, GAPVD1, GART, GAS6, GATAD2A, GBP1, GDE1, GEMIN5, GFOD2, GGA1, GID8, GIGYF2, GIPC1, GLB1, GLCE, GLMP, GLRX, GLUL, GMPPB, GMPS, GNAS, GNB4, GNS, GOLGB1, GOLM1, GOLT1B, GORASP1, GORASP2, GOSR2, GPBP1L1, GPD2, GPI, GPKOW, GPR108, GPS1, GPX3, GRAMD1A, GRAMD2B, GRINA, GRK2, GRPEL2, GRSF1, GRWD1, GSE1, GSN, GSPT1, GSS, GSTO2, GTF2F2, GTF2I, GTF3C1, GTF3C4, H2BC12, H3-5, H4C9, HADHA, HAPLN3, HAUS1, HAUS6, HCFC2, HDAC9, HDDC3, HECA, HEG1, HELQ, HELZ, HEXD, HGS, HIC1, HIF1A, HILPDA, HIPK3, HIVEP2, HIVEP3, HK1, HLA-DRB1, HLA-DRB4, HMGCS1, HNRNPC, HNRNPM, HPRT1, HPS1, HPS5, HRH1, HSPA5, HSPB8, HSPG2, HTATSF1, HTRA1, HYAL2, ICA1, ICAM1, ID2, IDS, IFRD2, IFT43, IGF1R, IGF2BP2, IGFBP2, IGFBP7, IGSF8, IKBIP, IKBKB, IL15RA, IL17RA, IL18BP, IL18R1, IL1R1, IL1RAP, IL27RA, IL4R, IL6, IL6R, IL6ST, ILF2, IMMP1L, INIP, INTS12, INTS9, IPO5, IPO8, IPO9, IRF1, IRF2, IRF2BPL, ISCA2, ISYNA1, ITGA2, ITGA5, ITGAV, ITGB4, ITPA, ITPKC, ITPR1, ITPRIP, JAK2, JAK3, JCAD, JMJD1C, JPH4, JPT1, KANK2, KARS1, KAZN, KCMF1, KCTD15, KDM1A, KDM3B, KDM4C, KDM5A, KDM5D, KDM6B, KHSRP, KIAA0319L, KIF17, KIF1B, KIF1C, KIF2A, KIF3B, KLF11, KLF3, KLHDC4, KLHL18, KLHL2, KLHL42, KMT2E, KPNA2, KRABD4, KRI1, KRR1, LACTB, LAMA5, LAMB2, LAMC1, LAMP2, LAMTOR3, LARP1, LARP4, LARP4B, LCMT1, LDHA, LDLRAD3, LDLRAD4, LDOC1, LEPR, LGALSL, LHX6, LIFR, LIMCH1, LIPG, LITAF, LMAN2, LMCD1, LMNB1, LOC102724594, LOXL2, LPCAT3, LRATD2, LRCH1, LRCH3, LRG1, LRMDA, LRP5, LRRC1, LRRC32, LRRC59, LRRC8B, LRRC8D, LTBP1, LTBR, LTF, LTN1, LUC7L, LUC7L3, LXN, LYRM1, LYST, LYVE1, M6PR, MAD2L2, MAGI3, MAK16, MAN1A1, MAOA, MAP2K3, MAP2K4, MAP3K20, MAP3K7, MAPK1IP1L, MAPKAP1, MARCHF3, MASP1, MAST2, MAT2A, MATN2, MB21D2, MBD1, MBD2, MBD3, MCAM, MCEE, MCF2L, MCM3, MCM3AP, MCM5, MCM6, MCPH1, MCTP1, MCUB, MDH1, MDN1, ME2, MECP2, MED12, MED17, MED24, MED28, MED4, MEF2C, METTL1, METTL16, METTL17, METTL2A, METTL5, MFN1, MGA, MID1, MID2, MINDY3, MINK1, MKRN1, MLF1, MLX, MLXIP, MMP1, MMRN1, MMRN2, MMS19, MN1, MOCS2, MORC3, MORC4, MPDZ, MPHOSPH10, MPLKIP, MPP1, MPRIP, MPZL2, MRPL11, MRPL18, MRPL27, MRPL47, MRPL49, MRPL50, MRPS17, MRPS23, MRPS27, MRPS35, MRPS7, MRTFA, MRTFB, MSH6, MSN, MSRA, MSRB3, MT1A, MT1X, MTA2, MTAP, MTERF3, MTF1, MTHFD1L, MTHFD2L, MTIF3, MTMR14, MTMR2, MTMR3, MTOR, MTRFR, MUL1, MYH10, MYH9, MYL12A, MYO10, MYOF, N4BP2L1, NAMPT, NANS, NBN, NBPF1, NBPF19, NBPF20, NBPF26, NBPF9, NCBP2, NCBP3, NCKAP1, NCOA7, NDRG1, NDRG4, NDST1, NDUFA10, NDUFA8, NDUFC2, NECTIN2, NEK2, NEK7, NELFB, NEMF, NEURL1B, NF1, NFIC, NFIL3, NFKB1, NFKBIA, NFKBIE, NFKBIZ, NGRN, NHSL2, NIBAN2, NID1, NISCH, NIT1, NKTR, NMB, NME4, NMI, NMNAT1, NMRK1, NMT1, NMT2, NMUR2, NNMT, NOB1, NOC4L, NOCT, NOL8, NOMO2, NONO, NOP16, NOP53, NOP58, NOSTRIN, NOTCH1, NPAT, NPC1, NPC2, NPM1, NPR1, NPR3, NQO1, NR2C1, NR2F2, NR5A2, NRAS, NRDC, NRGN, NRN1, NRXN3, NSD1, NSL1, NSMCE2, NSRP1, NSUN2, NSUN4, NSUN6, NTAQ1, NUAK2, NUCB2, NUDCD2, NUDT2, NUDT21, NUMA1, NUP107, NUP188, NUP37, NUP42, NUP43, NUP54, NXN, NYNRIN, OAS1, ODF2, ODR4, OLFML3, OPHN1, ORAI2, ORMDL1, OS9, OSBP, OSBPL11, OSBPL5, OSGEP, OSMR, OTUD4, OTUD7B, P2RY6, P4HA2, PABPC1, PABPC4, PACSIN2, PALLD, PALM2AKAP2, PAM, PAN2, PAQR5, PARL, PARP12, PARP3, PARVB, PBRM1, PCMTD2, PCNT, PDCD10, PDCD11, PDCD6, PDCD7, PDE12, PDE2A, PDE4D, PDE6D, PDE8A, PDE9A, PDIA6, PDLIM1, PDLIM3, PDPR, PDRG1, PDZD11, PDZRN4, PEA15, PEAK1, PECAM1, PEX16, PEX19, PFDN1, PGCKA1, PGGT1B, PGM5, PGS1, PHB1, PHC2, PHF10, PHF20, PHF23, PHF5A, PHYKPL, PI4KA, PI4KB, PIGBOS1, PIGF, PIGU, PIK3C2B, PIK3C3, PIK3R3, PIP4K2A, PISD, PJA2, PKHD1L1, PKIG, PKNOX1, PKP4, PLA1A, PLAC9, PLAT, PLAUR, PLBD2, PLCD1, PLD2, PLEC, PLGRKT, PLPP3, PLPP5, PLSCR1, PMAIP1, PMEPA1, PML, PMP22, PMVK, PNP, PNPLA8, PNRC1, PNRC2, POLB, POLDIP2, POLE3, POLR1C, POLR2B, POLR3C, POLR3D, POP5, POSTN, PPA2, PPIC, PPIG, PPIL4, PPM1M, PPME1, PPOX, PPP1CB, PPP1CC, PPP1R16B, PPP2CB, PPP2R1B, PPP2R5A, PPP4R1, PPP6R2, PPTC7, PRCP, PRDX4, PRDX6, PREB, PRELID1, PREX2, PRKAA1, PRKAB1, PRKD2, PROCR, PRPF18, PRPF40A, PRPSAP2, PRR14, PRR29, PRRG1, PRRG4, PRSS23, PSEN1, PSMA5, PSMB7, PSMC2, PSMD4, PSMD9, PSME3, PTAFR, PTGDS, PTGIS, PTGS1, PTPN12, PTPRA, PTPRB, PTPRM, PUF60, PURA, PWP1, PXDC1, PYGO2, QRICH1, QSOX1, R3HDM2, R3HDM4, RAB13, RAB27A, RAB29, RAB32, RABEPK, RABGEF1, RAC1, RAD1, RAD52, RAI14, RALGDS, RAMP3, RANBP2, RAPGEF3, RASA1, RB1CC1, RBBP6, RBCK1, RBFOX2, RBM10, RBM15B, RBM17, RBM23, RBM25, RBM3, RBM33, RBM42, RBM6, RBMS2, RBMXL1, RBP7, RBPJ, RCE1, RCL1, RDH10, RDH14, RECK, REPIN1, RERE, RETSAT, REXO1, RFTN1, RGS12, RGS16, RGS5, RHBDF2, RHOQ, RIPK2, RIPOR1, RIT1, RLF, RMND5B, RMP64, RNASE1, RND1, RNF114, RNF121, RNF122, RNF135, RNF14, RNF170, RNPC3, RNPS1, RO60, ROBO3, RORA, RPA2, RPA3, RPF1, RPGR, RPH3AL, RPL22, RPL22L1, RPL4, RPL6, RPL7, RPL9, RPP14, RPRD1A, RPS4X, RPS6, RPS6KB1, RPSA, RRAGB, RRBP1, RRM1, RRP12, RSF1, RSPO3, RUBCN, RUFY3, RXFP1, SART1, SART3, SAT1, SAT2, SAV1, SCARB2, SCMH1, SCO1, SDC4, SDCBP2, SDCCAG8, SDE2, SEC13, SEC16A, SEC22C, SEC23B, SEC61A1, SECISBP2, SELE, SELENOO, SELP, SEPHS2, SEPTIN6, SERGEF, SERPINB1, SERPINB8, SERPINH1, SERTAD3, SESTD1, SETD3, SETD4, SETX, SF3B2, SFSWAP, SGCB, SH3BP5, SH3GLB1, SH3RF1, SH3RF3, SHB, SHC1, SHKBP1, SHROOM2, SHROOM4, SIGIRR, SIK1, SIK2, SIK3, SIL1, SIN3A, SKIC3, SLAMF1, SLC12A7, SLC1A5, SLC20A1, SLC22A17, SLC25A1, SLC25A13, SLC25A17, SLC25A28, SLC25A37, SLC25A39, SLC25A44, SLC26A2, SLC29A1, SLC30A5, SLC35A4, SLC35E2B, SLC35G2, SLC39A14, SLC3A2, SLC41A3, SLCO2A1, SLCO4A1, SLPI, SMAD2, SMAD3, SMAD9, SMAGP, SMARCA4, SMC5, SMCHD1, SMG7, SMIM12, SMPD1, SMTN, SNAP29, SNCA, SNN, SNRNP35, SNRNP40, SNTB2, SNTG2, SNX13, SNX27, SOCS1, SOCS3, SOCS5, SOD2, SORBS2, SOS2, SOX7, SP1, SP140L, SP3, SPAAR, SPAG9, SPAST, SPATS2, SPCS1, SPEN, SPG7, SPHK1, SPIDR, SPNS2, SPRED1, SPRYD4, SQOR, SREBF1, SREK1, SRFBP1, SRM, SRP54, SRP68, SRPRA, SRPX, SRRD, SRRM1, SRSF1, SRSF4, SRSF7, SS18, SSH1, SSH2, SSR3, SSRP1, ST3GAL6, ST6GAL1, ST7, STAB1, STAG2, STARD3NL, STAT3, STAT5A, STIM1, STING1, STK24, STK32C, STK38L, STRN4, STUB1, STX12, STX18, STX5, STXBP1, STXBP6, SULT1A1, SULT1B1, SUPT6H, SUPV3L1, SYF2, SYNPO, SZRD1, TAF1, TAF11, TAF12, TAMALIN, TARDBP, TARS1, TASOR, TBC1D1, TBC1D17, TBP, TBPL1, TCAF2, TCEAL9, TCIM, TCN2, TCOF1, TCTN1, TDRD7, TEAD1, TEAD2, TEAD4, TECR, TEK, TES, TEX10, TFDP2, TFG, TGM2, TGOLN2, THBD, THEM4, THOC1, THOC7, THRA, THRB, TIE1, TIFA, TIMM21, TIMM23B, TIMM44, TIMMDC1, TIMP1, TIMP3, TIPE1, TIPRL, TKFC, TKT, TLK2, TLL1, TLNRD1, TLR4, TM6SF1, TM9SF4, TMBIM1, TMCC3, TMEM126A, TMEM128, TMEM135, TMEM14A, TMEM14B, TMEM150A, TMEM150C, TMEM167A, TMEM176B, TMEM255B, TMEM273, TMEM47, TMEM53, TMEM59, TMEM64, TMOD1, TMSB4X, TMT1A, TMX1, TMX4, TNFAIP1, TNFAIP2, TNFAIP3, TNFRSF10B, TNFRSF11B, TNFRSF1A, TNIP1, TNKS2, TNPO2, TNPO3, TNS2, TOM1L2, TOMM34, TOP2B, TOPORS, TOR4A, TP53, TP53BP2, TP53RK, TPD52L1, TPM1, TPST1, TPST2, TRAFD1, TRAPPC8, TRIAP1, TRIB1, TRIB2, TRIM21, TRIM28, TRIM37, TRIM47, TRIO, TRIP11, TRIP12, TRMT61A, TRMT61B, TRPC4AP, TRPM6, TRPT1, TRPV2, TRUB2, TSFM, TSHZ1, TSLIG2, TSN, TSPAN3, TSPAN7, TSPYL4, TSR1, TTC27, TTL, TUBB6, TULP4, TUT7, TXNDC11, TYK2, U2AF1L4, U2AF2, UAP1, UBAC1, UBAP1, UBASH3B, UBE2Q1, UBE2R2, UBE2S, UBE3A, UBE3C, UBE4A, UBFD1, UBXN4, UBXN6, UCK1, UCK2, UCKL1, UFSP2, UGGT2, UGP2, UMAD1, UMPS, UNC13B, UNK, UPP1, UQCC1, UQCRH, URI1, UROS, USB1, USE1, USO1, USP10, USP24, USP25, USP3, USP34, USP4, USP9X, UTY, VBP1, VCAM1, VCF1, VCPIP1, VDAC1, VEGFC, VGLL4, VHL, VIRMA, VKORC1L1, VMA12, VMP1, VPS13A, VPS26B, VPS28, VPS35L, VPS45, VPS8, VRK2, VTA1, VTI1B, VWF, WARS1, WASHC2C, WBP1L, WDR18, WDR26, WDR33, WDR7, WDR73, WDR75, WIZ, WLS, WSB2, WTAP, WWC2, WWTR1, XAB2, XBP1, XPNPEP1, XTBD1, YAE1, YBX1, YBX3, YJU2B, YPEL5, YRDC, YTHDF1, YTHDF3, ZBTB39, ZBTB46, ZC3H12A, ZC3HAV1, ZC3HC1, ZCCHC10, ZDHHC16, ZDHHC3, ZDHHC6, ZEB2, ZFAND1, ZFHX3, ZFYVE1, ZGPAT, ZMIZ1, ZMPSTE24, ZMYM5, ZMYND8, ZNF12, ZNF142, ZNF250, ZNF276, ZNF3, ZNF322, ZNF326, ZNF37A, ZNF415, ZNF419, ZNF587, ZNF592, ZNF622, ZNF638, ZNF662, ZNF747, ZNF770, ZNF792, ZNF875, ZNG1A, ZNG1B, ZNRF3, ZRSR2, ZSCAN30, ZSCAN31, ZSWIM6, ZZEF1
Column: NIHMS1624031-supplement-1624031_Supp_Tab4.xlsx-Cluster_17_SS2-Vein
Caption: SCN7A and glutamate receptor GRIA1 suggest alveolar fibroblasts are excitable cells with glutamatergic input (**Supplementary Table 4**)

Genes (386): ACE, ACVRL1, ADGRL2, ADGRL4, ADIRF, ADRB1, AFAP1L1, AKIP1, ANXA1, ANXA3, APLN, APP, AQP1, AR, ARC, AREG, ARF1, ARHGAP29, ATP2B4, ATP6AP1, ATP6V1E1, B2M, B3GALNT1, B4GAT1, BBC3, BCAM, BCAR3, BCL2L1, BNIP3, BPGM, BSG, C15orf61, CA2, CA4, CAPN2, CAPZA2, CARD16, CARHSP1, CAV1, CAV2, CAVIN2, CBR1, CCND3, CD46, CD74, CD82, CD83, CDH13, CDH5, CDKAL1, CDKN2B, CEBPB, CHL1, CHMP1B, CHST2, CIMAP1B, CLDN5, CLEC4E, CLIC1, CLN8, CMTM3, CMTM8, CNN3, COBLL1, COLEC10, COMTD1, CPM, CREB5, CSF1, CSPP1, CX3CL1, CXCL8, CYB561, CYB5A, CYFIP1, CYP3A5, CYRIA, DAPK3, DDAH2, DENND2B, DEPP1, DHRS7, DLGAP4, DNAJB1, DNAJC1, DOLK, DPEP2, DST, DUSP11, DYNC1I2, EDIL3, EDN2, EDNRB, EFNB1, EHD2, EMCN, EMP2, EMP3, ENHO, EPB41L2, ESAM, EXPH5, F2RL3, F3, FAS, FAXDC2, FHL1, FMNL2, FOXF1, FOXO3, FRY, FZD4, GABARAPL1, GALNT18, GAS2L1, GBP4, GFOD1, GLO1, GLUD1, GMFG, GNG11, GPX1, GPX3, GSDMD, H1-10, HECW2, HLA-A, HLA-B, HLA-C, HLA-DMA, HLA-DMB, HLA-DPA1, HLA-DPB1, HLA-DQA1, HLA-DQA2, HLA-DQB1, HLA-DRA, HLA-DRB1, HLA-DRB5, HLA-E, HLX, HOPX, HOXB5, HPGD, HSD17B11, HSD17B12, HSPA1A, HSPA1B, IBA57, ICAM1, ICAM2, IDH2, IFI35, IFNGR1, IL32, IL33R, INKA1, INMT, INPP1, IRAK2, IRF1, IRF2, IRF9, ISG20, ITGA1, ITGA10, ITGA3, ITGA4, ITGA5, ITIH5, ITM2A, ITM2B, ITPRIP, JUN, KANK3, KCNN2, KDR, KLF10, KLF2, KLF3, KLF6, KLF7, LAMP1, LAPTM4A, LGALS1, LHFPL6, LMNA, LMO7, LSR, LTK, LUZP1, LYL1, LYPD5, MAGED2, MAGT1, MAP1LC3B, MAP7D1, MAPRE2, MARCKS, MBOAT2, MEIS1, MFNG, MGST3, MID1IP1, MIER2, MPP3, MTSS1, MYADM, MYLIP, MYLK, MYO1C, MYO6, MYZAP, NCALD, NCOA3, NECAP2, NES, NETO2, NINJ1, NRP1, NTHL1, NTN4, NUMB, NUPR1, OCLN, OPHN1, OSBPL1A, P4HTM, PALD1, PAPSS2, PCDH1, PCDH12, PCMT1, PDGFB, PDLIM1, PECAM1, PEDS1, PELO, PHLDA1, PHLDB1, PIK3IP1, PIM3, PLA2G4C, PLAGL1, PLAU, PLEKHA1, PLEKHG1, PLIN2, PLK3, PLS3, POLR2F, PPA1, PPP1R15A, PPP1R21, PRKCE, PRKG1, PRX, PSAP, PSMB10, PSME1, RAB11A, RAB1A, RAB7A, RABAC1, RAMP2, RAPGEF5, RASAL2, RBMS1, RCSD1, REEP3, RGS9, RHOB, RIN2, RNF13, RNF167, RNF24, ROBO4, RPN1, RRAS, RTN1, RTN4, S100A11, S100A3, S100A4, S100A6, SAMD9L, SARAF, SDC2, SEC22C, SELENOP, SELENOS, SEMA6A, SEPTIN4, SERPINB1, SERPINB6, SERPINE1, SERPING1, SGK1, SH2D3C, SH3BP5, SIRPA, SKIL, SLC12A2, SLC14A1, SLC27A3, SLC35F6, SLC3A2, SLCO3A1, SLCO4A1, SMC6, SMN1, SMPD1, SOSTDC1, SPARC, SPOCK2, SPON2, SPPL2A, SQSTM1, SSBP2, STARD3, STN1, STX11, STXBP6, SYNE1, SYNE2, SYNGR2, TAF7, TAGLN2, TAP2, TAPBP, TBC1D20, TBX2, TBX3, TBXAS1, TFPI2, TGFBR3, THRA, TINAGL1, TLE1, TM9SF2, TMBIM6, TMEM107, TMEM123, TMEM140, TMEM179B, TMEM204, TMEM243, TMEM47, TMEM51, TMEM9B, TNFRSF12A, TNFRSF14, TNFRSF4, TNFSF10, TOLLIP, TRMT1, TSC22D3, TSKU, TSPAN12, TSPAN15, TSPAN4, TUBA1A, TUSC3, TYMP, UBB, UBC, UBE2H, UBE2L6, USP13, VASN, VAT1, VCL, VIM, VIPR1, VSIR, WASF2, WDR45, YIPF3, YPEL4, ZBTB16, ZBTB38, ZDHHC14, ZFHX3, ZFP36L1, ZNF331, ZNF655
Column: NIHMS1624031-supplement-1624031_Supp_Tab4.xlsx-Cluster_18-Capillary_Aerocyte
Caption: SCN7A and glutamate receptor GRIA1 suggest alveolar fibroblasts are excitable cells with glutamatergic input (**Supplementary Table 4**)

Genes (1637): AAMDC, AASDHPPT, ABHD12, ABITRAM, ABRACL, ACBD6, ACD, ACE, ACO2, ACOT2, ACSF3, ACTR1A, ACVRL1, ACYP2, ADAT1, ADGRD1, ADGRL2, ADIPOR1, ADPGK, ADPRS, ADRB1, AFF3, AFMID, AGAP3, AGO3, AGPAT4, AGTRAP, AHCY, AIMP2, AIP, AJAP1, AK9, AKAP10, AKAP11, AKAP9, AKIP1, AKR1A1, AKR7A2, AKT1, AKTIP, ALDH3A2, ALG1, ALG11, ALG13, ALKBH1, ALS2CL, AMZ2, ANAPC13, ANKLE2, ANKRA2, ANKRD11, ANKRD33B, ANKRD36, ANKRD36B, ANKRD36C, ANP32A, ANP32E, ANXA1, ANXA11, ANXA3, ANXA7, AP1G1, AP1M1, AP2A1, AP3S1, AP4M1, APBA3, APBB1, APBB2, APC, APCDD1, API5, APIP, APLN, APMAP, APOBEC3C, APOD, APP, APPL1, APTX, AQP1, AR, ARC, ARCN1, AREG, AREL1, ARF3, ARF4, ARHGAP12, ARHGAP21, ARHGAP25, ARHGAP26, ARHGAP45, ARHGAP6, ARHGEF3, ARK2N, ARL14EP, ARL2, ARL2BP, ARL3, ARL5B, ARMC1, ARMC5, ARMC8, ARMH3, ARPC3, ARPIN, ARSA, ASAH1, ASB9, ASCC2, ASCC3, ASF1A, ASXL2, ATAD2B, ATF3, ATF7, ATF7IP, ATG10, ATG12, ATG5, ATL3, ATP13A2, ATP2B4, ATP2C1, ATP5F1C, ATP5PB, ATP5PD, ATP5PO, ATP6AP1, ATP6AP2, ATP6V0A1, ATP6V1E1, ATP9B, ATPAF2, ATXN1L, AUP1, B2M, B3GALNT1, B4GAT1, B9D2, BABAM2, BAG5, BAP1, BAZ1A, BBX, BCAM, BCAP31, BCAR3, BCAS3, BCL6B, BCS1L, BDH2, BIN1, BLOC1S1, BLOC1S2, BLVRA, BNIP3, BORCS7, BPGM, BRD9, BRWD1, BSG, BST2, BTBD6, BTF3, BTG3, BTN3A2, C11orf24, C11orf68, C12orf43, C14orf119, C15orf61, C17orf58, C1GALT1, C1orf122, C1orf35, C1orf52, C22orf39, C2orf76, C3orf62, C9orf85, CA2, CA4, CA5B, CABIN1, CACYBP, CALCOCO1, CAMK1, CAMTA1, CAMTA2, CAPN15, CAPN2, CAPZB, CARD16, CARD19, CARHSP1, CASP1, CASP3, CASP8AP2, CASZ1, CBR1, CBX1, CCDC107, CCDC137, CCDC28A, CCDC32, CCDC82, CCDC90B, CCM2, CCND1, CCND3, CCNDBP1, CCNH, CCPG1, CCRL2, CD300LG, CD74, CD82, CD83, CDC26, CDC27, CDC34, CDC42EP4, CDH13, CDH5, CDIPT, CDK16, CDK2AP2, CDK5RAP2, CDKAL1, CDKN2B, CDS2, CEBPZOS, CERS2, CETN2, CHIC2, CHL1, CHM, CHMP1A, CHMP1B, CHMP6, CHRM1, CHRM3, CHST2, CHTOP, CIAO2A, CIAO2B, CIB1, CIITA, CIMAP1B, CINP, CIRSR, CISD2, CLASP1, CLASP2, CLDN5, CLEC4E, CLSTN1, CLTB, CMC2, CMTM3, CMTM7, CNN3, CNOT12, CNOT4, CNP, CNPPD1, CNPY3, COA1, COA6, COA8, COBLL1, COLEC10, COMMD3, COMMD4, COMMD5, COMMD7, COMMD8, COMMD9, COMTD1, COPG1, COPS2, COPZ1, COQ6, COQ9, CORO1C, COX5A, COX6A1, CPAMD8, CPM, CPNE3, CPQ, CPT1A, CRACDL, CRACR2B, CRBN, CREB3L2, CREB5, CRIPT, CRTC2, CRYBG3, CSAD, CSF1, CSF2RB, CSNK1G2, CSTB, CTDNEP1, CTDSPL2, CTNNA1, CTNND1, CUL4B, CUTC, CWC27, CX3CL1, CXCL8, CXXC1, CYB561, CYB5A, CYB5B, CYB5D2, CYBA, CYFIP1, CYLD, CYP20A1, CYP3A5, CYP4V2, CYRIA, CYSTM1, DAAM1, DAD1, DAG1, DAP, DAP3, DBI, DBN1, DBNL, DCAF7, DCLRE1C, DCP1A, DCTN2, DCTN3, DCTN5, DCUN1D2, DCUN1D4, DDB2, DDI2, DDIT3, DDX19B, DDX3Y, DDX55, DDX60, DENND10, DENND2B, DENND4B, DENR, DERA, DESI1, DFFA, DGKE, DGKH, DHRS7, DHRS7B, DHX30, DHX8, DIDO1, DIP2A, DIPK2B, DIS3L2, DISP1, DLGAP4, DMAC2, DMXL1, DNAJA1, DNAJB12, DNAJB4, DNAJC1, DNAJC15, DNAJC4, DNAJC9, DNAL4, DNMT3A, DOCK9, DOLK, DPAGT1, DPEP2, DPF2, DPP8, DR1, DRAM1, DRAM2, DST, DTD1, DTNA, DUSP10, DUSP18, DUSP22, DYNC1H1, DYNC1LI2, DYNC2I2, DYNC2LI1, DYNLL1, DYNLRB1, DYRK4, EBP, ECHDC1, ECHS1, ECI2, ECSIT, EDA, EDEM2, EDIL3, EDNRB, EEPD1, EFCC1, EFHC1, EFNA1, EFNB1, EFR3A, EGFR, EHD2, EHD3, EIF1, EIF1AY, EIF2AK2, EIF2B1, EIF2B3, EIF2B5, EIF2D, EIF3G, EIF4E2, EIF4EBP2, EIF4H, EIPR1, ELAC2, ELF2, ELK4, ELL2, ELN, ELOVL1, ELP1, ELP4, EMC10, EMC2, EMC7, EMCN, EMD, EML1, EMP2, EMP3, EMSY, ENDOD1, ENDOV, ENPP4, EPB41L2, EPHA2, EPSTI1, ERAP2, ERCC1, ERO1A, ESAM, ESD, ETFB, ETFDH, EVI5, EXD3, EXOC1, EXOC6B, EXOSC10, EXOSC7, EXOSC9, EXPH5, EZH1, F2RL3, F3, FADS1, FAF2, FAHD1, FAHD2A, FAM114A1, FAM168B, FAM234A, FAM76A, FAM89A, FAS, FASTKD1, FASTKD4, FAXDC2, FBXL7, FBXO25, FBXO31, FBXO32, FBXO38, FBXO42, FCGRT, FDFT1, FEM1C, FERMT2, FERMT3, FGD5, FGF12, FH, FHIP1B, FHOD1, FIBP, FKBP1B, FKBP3, FKBP5, FLCN, FLT4, FMNL2, FMNL3, FNDC3A, FOSB, FOSL1, FOXF1, FOXJ3, FOXP2, FOXRED1, FRMD8, FRY, FTL, FTSJ1, FUBP3, FUT1, FYRD1, FZD4, G2E3, GABARAPL1, GABPA, GALC, GALK1, GALK2, GALNT18, GALT, GATAD1, GBE1, GBP3, GCA, GCFC2, GCN1, GCOM1, GEMIN7, GGA2, GGCX, GIGYF1, GIMAP6, GLO1, GLS, GLUD1, GLYR1, GMFG, GMPPB, GNA11, GNAI2, GNAI3, GNB2, GNG11, GNG7, GNPTG, GNS, GOLPH3, GORASP1, GOT1, GOT2, GPHRA, GPN1, GPR108, GPX1, GPX3, GRIPAP1, GRK5, GRPEL2, GRWD1, GSE1, GSK3B, GSS, GSTO1, GSTP1, GTF2B, GTF3A, GTPBP2, GTPBP8, GUCD1, GUK1, H1-2, H2AJ, H2AZ1, H4C9, HACE1, HACL1, HACL2, HADHB, HAGH, HARS1, HAUS5, HDAC3, HDAC5, HDAC6, HDAC8, HEATR1, HEATR5B, HECW2, HELQ, HES1, HEXIM1, HGS, HGSNAT, HIBADH, HID1, HIGD1A, HIGD2A, HIKESHI, HINFP, HIP1R, HIPK1, HLA-B, HLA-C, HLA-DMA, HLA-DQA1, HLA-DQB1, HLA-DRA, HLA-DRB1, HLA-DRB4, HLA-DRB5, HLA-E, HLX, HMG20B, HMGB1, HMGCL, HMGXB3, HNRNPLL, HOPX, HOXB5, HP1BP3, HPGD, HSD17B4, HSDL2, HTATIP2, HTT, HUWE1, IARS2, IBA57, ICAM1, ICAM2, IDH3B, IDH3G, IFI35, IFI6, IFIH1, IFRD1, IFRD2, IFT20, IGF2BP2, IGF2R, IK, IKZF5, IL15, IL15RA, IL32, IL33R, ILKAP, IMMP1L, IMMT, ING1, ING4, INIP, INMT, INO80, INO80C, INPP1, INPP5K, INTS11, IRAK2, IRAK3, IRF1, ISCA2, ISCU, ISG15, ISG20, ITCH, ITGA1, ITGA10, ITGA3, ITGA4, ITGAE, ITGB1BP1, ITGB3BP, ITGB5, ITIH5, ITM2A, ITM2B, JAG1, JAGN1, JAM3, JARID2, JDP2, JMJD6, JMJD8, JMY, JOSD2, JPT1, JUP, KALRN, KAT8, KATNA1, KCTD3, KDELR3, KDM3A, KDM5B, KDR, KHDRBS2, KHDRBS3, KIF13A, KIF1B, KIF3B, KIFAP3, KLF3, KLF6, KLF7, KLHDC10, KPNA1, KRCC1, L3MBTL2, LAPTM4A, LARP6, LBR, LCP2, LEMD2, LEPROTL1, LETMD1, LGALS1, LGMN, LIMA1, LMBR1, LMBR1L, LMF2, LMO4, LMO7, LOC102724023, LRPAP1, LRRC14, LRRC40, LRRC49, LRRC58, LRRC8A, LSM1, LSM4, LTAP1, LTBP3, LTK, LTV1, LUZP1, LYL1, LYPD5, LYPLA2, LYPLAL1, LYSMD4, LZIC, LZTS2, MAEA, MAFG, MAGED2, MAGOHB, MAIP1, MALT1, MAN2C1, MAP1LC3B, MAP3K1, MAP3K8, MAP4K5, MAP7, MAP7D1, MAPK3, MAPKAPK5, MAPRE2, MARCKS, MARVELD2, MAT2B, MATK, MBD4, MBD5, MBOAT2, MBP, MCFD2, MCM3AP, MCUR1, MDFIC, MDH2, MED10, MED19, MED21, MED24, MED30, MED8, MEF2A, MEIS1, MESD, METTL16, METTL26, MFAP1, MFF, MFNG, MFSD11, MGST3, MIA2, MICALL2, MID2, MIEF1, MINDY2, MINDY3, MITD1, MKLN1, MKNK1, MKRN2, MLF1, MLH3, MLLT10, MLST8, MMADHC, MMGT1, MNAT1, MOB2, MOB3C, MOB4, MPDU1, MPHOSPH8, MPP3, MRPL1, MRPL10, MRPL14, MRPL16, MRPL34, MRPL39, MRPL43, MRPL48, MRPL49, MRPL52, MRPL54, MRPL9, MRPS11, MRPS15, MRPS23, MRPS34, MRPS5, MSI2, MSL1, MSN, MSRB1, MTARC2, MTF2, MTG1, MTG2, MTIF3, MTRF1L, MTRR, MTSS1, MTX1, MXD4, MYADM, MYBBP1A, MYL12B, MYLK, MYO6, N4BP2L1, NAA16, NAAA, NABP1, NABP2, NAGA, NAGK, NAPA, NAV1, NBAS, NBEAL1, NBR1, NCOA3, NCOA5, NDUFA5, NDUFAB1, NDUFAF6, NDUFB11, NDUFB2, NDUFS3, NDUFS4, NECAP1, NECAP2, NEDD4, NEDD4L, NELFA, NES, NETO2, NF1, NFE2L1, NFIX, NFKBIA, NFU1, NFYC, NHERF2, NHLRC2, NIN, NINJ1, NIPA2, NIPAL3, NIPSNAP2, NIPSNAP3A, NKIRAS2, NLK, NLRP1, NMD3, NME6, NOC3L, NOL6, NOL8, NOS2, NOX4, NPIPB13, NPRL2, NQO2, NR1D1, NR1H2, NR2C2, NR2F6, NRBF2, NRP1, NSUN2, NTHL1, NTN4, NUAK2, NUBP1, NUBP2, NUCB2, NUDT16L1, NUDT9, NUMA1, NUP43, NUP50, NUP85, NUPR1, NXPH3, OAS1, OCIAD2, OCLN, ODF2L, ODR4, OFD1, OGFOD1, OLFML3, OPA1, OPTN, ORC2, OSBPL1A, OSBPL6, OSBPL8, OSBPL9, OSER1, OSTF1, OSTM1, OTUD5, OTUD7B, OXSR1, P2RX7, P2RY1, P4HTM, PAAF1, PACS1, PAFAH1B1, PAK2, PAK4, PALD1, PAPSS1, PAPSS2, PARP10, PARP4, PBRM1, PCBP1, PCED1A, PCIF1, PCNT, PCYT1A, PDCD10, PDCL, PDE12, PDE1C, PDE6D, PDGFA, PDHA1, PDLIM1, PDRG1, PDXK, PDZD11, PEA15, PEAR1, PEDS1, PEF1, PELO, PEMT, PFDN1, PGAP3, PGGT1B, PHAX, PHC2, PHF10, PHF23, PHKB, PHLDA1, PHLDB1, PHYH, PIEZO1, PIGF, PIGG, PIGM, PIGP, PIGS, PIK3C3, PIK3IP1, PIM3, PINK1, PITRM1, PKM, PKN3, PLA2G4C, PLAAT3, PLAAT4, PLAGL1, PLAU, PLCG2, PLEKHA1, PLEKHF2, PLEKHG1, PLGRKT, PLIN2, PLK3, PLPPR2, PLXNC1, PML, PNPLA2, POGK, POLDIP2, POLK, POLR2C, POLR2F, POLR2G, POLR2J3, POLR3GL, POP5, POU2F1, PPIA, PPIB, PPID, PPIE, PPM1F, PPM1H, PPME1, PPP1CA, PPP1R21, PPP2CB, PPP2R1B, PPP3CC, PPP3R1, PPP4C, PPP6R2, PQBP1, PRDX3, PREB, PREP, PREX1, PRICKLE2, PRKAG1, PRKAR1B, PRKCE, PRKG1, PRKRA, PROSER1, PRPF38A, PRX, PSEN2, PSENEN, PSMA1, PSMA4, PSMB1, PSMB10, PSMB4, PSMB5, PSMC1, PSMC2, PSMD11, PSMD4, PSMD5, PSMD6, PSMD9, PSME4, PSMG2, PTCD3, PTK2, PTPN18, PTPN9, PTPRN2, PUM2, PURA, PXDN, PYCR2, PYM1, QDPR, QKI, R3HCC1, RAB11A, RAB22A, RAB24, RAB2A, RAB31, RAB3GAP1, RAB8A, RABEP2, RABGAP1, RAD23B, RALA, RAMP2, RAN, RANBP10, RANBP3, RANGAP1, RAPH1, RARS2, RASA1, RASAL2, RASGRF2, RASSF2, RB1, RBBP7, RBFA, RBM15B, RBM4, RBM45, RBMS1, RBPMS, RCSD1, RDH11, RER1, RESF1, RFC1, RFX2, RFX3, RFX5, RGCC, RGL1, RGS9, RHBDF1, RHOG, RHOT2, RIC8A, RIN2, RIOK2, RMND5A, RNASET2, RNF130, RNF139, RNF14, RNF152, RNF181, RNF24, RNF38, RNF8, ROBO4, RORA, RPAP2, RPN1, RPP30, RPP38, RPS6KA3, RPS6KA5, RRAGA, RRAGB, RRAS, RRP7A, RSBN1, RSBN1L, RSPRY1, RSRC1, RSRP1, RTF2, RTL8B, RTN1, RTN3, RTN4, RUNDC1, RWDD1, S100A11, S100A3, S100A4, S100A6, SAE1, SAFB2, SAMD9, SAMD9L, SAP18, SAR1B, SARAF, SBDS, SCAF4, SCAND1, SCAP, SCARB1, SCLT1, SCPEP1, SCUBE1, SDC2, SDC4, SDCBP2, SDF2, SDHA, SDHAF2, SDHB, SDR39U1, SEC22B, SEC22C, SEC23A, SEC24B, SEC63, SECISBP2L, SEL1L, SELENOH, SEMA3F, SEMA6A, SEPTIN4, SERPINB1, SERPINB6, SERPINB8, SERPINE1, SERPING1, SETD3, SETD5, SETDB1, SFTPB, SFXN3, SGK1, SH3BP4, SH3BP5, SH3GL1, SH3RF3, SHKBP1, SHLD2, SIN3B, SIPA1, SIPA1L1, SIRAL1, SIRPA, SIRT5, SIRT6, SKIC8, SKIL, SLC12A2, SLC14A1, SLC16A5, SLC17A5, SLC25A13, SLC25A33, SLC25A39, SLC25A4, SLC25A5, SLC2A12, SLC30A9, SLC35A3, SLC35B4, SLC35C1, SLC35E1, SLC35F5, SLC35F6, SLC35H1, SLC38A10, SLC39A3, SLC41A1, SLC41A3, SLC4A1AP, SLC4A7, SLC50A1, SLC61A1, SLC66A3, SLC71A2, SLC9A1, SLF1, SLFN12, SLU7, SMARCA5, SMARCD1, SMC4, SMC6, SMPD1, SMYD4, SNAPC3, SNIP1, SNRPA, SNRPA1, SNRPD3, SNU13, SNW1, SNX1, SNX14, SNX17, SNX30, SNX5, SNX9, SOD1, SON, SOSTDC1, SP1, SPARC, SPATS2L, SPDYE5, SPG11, SPOCK2, SPON2, SPRED2, SPRY4, SPRYD7, SPSB1, SPTAN1, SPTLC1, SQOR, SQSTM1, SRFBP1, SRGAP1, SRGAP2, SRI, SRSF11, SSBP2, SSBP3, STAG2, STARD3, STARD9, STAT5B, STIM1, STK4, STMP1, STN1, STOML1, STRIP1, STT3B, STUB1, STX11, STX16, STX17, STX2, STX7, STX8, STXBP6, SUGP2, SULT1C4, SUN2, SUPT6H, SUSD6, SWI5, SYDE1, SYNE1, SYNE3, SYNGR2, SYPL1, SYS1, SYT1, SYT11, SYVN1, SZT2, TACC2, TAF11, TAF12, TAF1B, TAGLN2, TAPBPL, TATDN1, TBC1D1, TBC1D20, TBC1D25, TBC1D2B, TBC1D8, TBCB, TBK1, TBPL1, TBX2, TBX3, TBXA2R, TBXAS1, TCEAL1, TCF7, TCP11L2, TDG, TDP2, TDRP, TERF2IP, TET2, TEX30, TFPI2, TGFBR1, TGFBR3, THAP7, THSD4, THYN1, TICAM1, TIMM17A, TIMM23B, TIMM50, TIMMDC1, TINAGL1, TJP1, TK2, TLE1, TLE3, TMA16, TMCC1, TMCO1, TMEM107, TMEM123, TMEM128, TMEM131, TMEM140, TMEM160, TMEM167A, TMEM179B, TMEM184B, TMEM203, TMEM204, TMEM214, TMEM216, TMEM219, TMEM242, TMEM243, TMEM37, TMEM41B, TMEM44, TMEM47, TMEM50A, TMEM51, TMEM60, TMEM63A, TMEM9, TMEM94, TMEM9B, TMF1, TMTC3, TMX3, TNFRSF4, TNFSF12, TNR, TNS1, TOB1, TOLLIP, TOR4A, TP53BP2, TP53I11, TP53I3, TP53INP1, TPCN1, TPGS2, TPI1, TPP2, TPPP3, TPR, TRAPPC11, TRAPPC2, TRAPPC2L, TRERF1, TRIB3, TRIM13, TRIM21, TRIM33, TRIM35, TRIM4, TRIM8, TRIOBP, TRMT10B, TRNT1, TRPM4, TRPM7, TRPV2, TSC1, TSC2, TSC22D3, TSEN54, TSKU, TSLIG2, TSPAN12, TSPAN14, TSPAN15, TSPAN17, TSPAN4, TSPAN6, TSPAN9, TSPYL4, TTC9C, TUBA1A, TUBA1B, TUBA4A, TUSC3, TVP23B, TWF2, TXN, TXNDC12, TXNDC9, TYMP, TYW3, UBAC1, UBB, UBC, UBE2D1, UBE2H, UBE2I, UBE2L6, UBE2Q2, UBE2V2, UBE3B, UBIAD1, UBL3, UBL7, UBR2, UBR4, UBTF, UBXN2A, UBXN4, UCHL5, UEVLD, UFC1, UFD1, UGGT2, UHRF2, ULK3, UNC13B, UNC5B, UPF3B, UQCRC1, URM1, UROD, USHBP1, USP13, USP16, USP18, USP33, USP4, USP48, USP7, UTP11, UVSSA, VAMP4, VAMP5, VAPB, VAT1, VCF2, VCL, VCP, VIM, VIPR1, VKORC1, VMA21, VPS29, VPS37A, VPS37B, VPS39, VPS41, VPS54, VPS72, VRK3, WASF2, WASHC3, WASHC4, WBP2, WBP4, WDFY1, WDR11, WDR20, WDR33, WDR36, WDR45, WDR48, WDR54, WDR55, WDR70, WFDC1, WFS1, WHAMM, WIPF1, WIPF2, WIPI2, XPA, XRCC1, YIF1A, YIF1B, YIPF2, YIPF3, YJU2, YKT6, YTHDF1, YWHAQ, YY1, YY1AP1, ZBTB17, ZBTB20, ZBTB35, ZC3H12A, ZC3H7B, ZC3HAV1L, ZC3HC1, ZCCHC3, ZCCHC8, ZCCHC9, ZDHHC12, ZDHHC14, ZDHHC7, ZDHHC9, ZFAND2A, ZFAND3, ZFHX3, ZFP36L1, ZFPL1, ZFR, ZMYND8, ZNF22, ZNF266, ZNF32, ZNF331, ZNF362, ZNF394, ZNF428, ZNF460, ZNF518A, ZNF529, ZNF568, ZNF583, ZNF595, ZNF600, ZNF609, ZNF611, ZNF644, ZNF672, ZNF677, ZNF721, ZNF76, ZNRF1, ZRANB2, ZSWIM7
Column: NIHMS1624031-supplement-1624031_Supp_Tab4.xlsx-Cluster_18_SS2-Capillary_Aerocyte
Caption: SCN7A and glutamate receptor GRIA1 suggest alveolar fibroblasts are excitable cells with glutamatergic input (**Supplementary Table 4**)

Genes (251): ACER3, ACSL3, ACSL5, ACVRL1, ADCY4, ADD1, ADGRE5, ADGRF5, ADIPOR2, ADM, ADRB1, ADRB2, AFF3, AKAP12, AKR1C3, APLNR, APOL1, ARGLU1, ARHGAP18, ARHGAP29, ARRDC3, BAIAP2, BEX5, BMPR2, BST2, BTG1, BTNL9, C1orf54, CA4, CALCRL, CCL2, CD109, CD14, CD274, CD300LG, CD36, CD44, CD58, CD81, CD93, CDC25B, CDH5, CEBPD, CEMIP2, CFDP1, CFLAR, CLDN5, CLEC14A, CLEC1A, CLEC3B, CLIC5, CMTM8, COL4A1, COL4A2, CPNE2, CTSL, CX3CL1, CYBA, DGKH, DNAJB1, DUSP1, DUSP6, DYNC2I1, ECE1, EDN1, EFNB1, EFNB2, EGFL7, EMP2, ENG, EPAS1, EPM2AIP1, ERRFI1, ESAM, ESYT2, F2RL3, FCN3, FDPS, FGFR1, FNBP1L, FOS, FOXF1, FOXN3, FRMD4A, FSTL3, GADD45B, GALNT18, GAS6, GATA2, GBP1, GBP4, GIMAP1, GIMAP7, GIMAP8, GJA4, GPER1, GPIHBP1, GPR146, HERPUD1, HES1, HIF3A, HLA-A, HLA-B, HLA-C, HLA-DMB, HLA-DPA1, HLA-DQB1, HLA-DRB1, HLA-F, HMBOX1, HOXA5, HPCAL1, HSPA1A, HSPA1B, HSPB8, HYAL2, ID1, IER2, IFI27L2, IFI44L, IFIT1, IFIT2, IFIT3, IFNGR1, IL18R1, IL3RA, IL4R, IL7R, ISG15, ITGA2, ITGA6, JADE1, JAM3, JUN, KIAA1217, KIAA1549, KLF4, LAP3, LDB2, LEPR, LEPROTL1, LHFPL2, LIFR, LIMS2, LPAR6, LRRC32, LUC7L3, LY6E, MAOA, MAST4, MBOAT2, MCF2L, MEF2A, MIER2, MT1M, NDFIP2, NOSTRIN, NOTCH4, NT5C, NTRK2, NXF3, OPHN1, OSMR, PALMD, PARP14, PDE4B, PDGFB, PDK4, PIK3R3, PLLP, PODXL, PON2, PPARGC1B, PRKX, PRMT1, PRPSAP1, PSMB9, PTPRB, PTPRK, RALA, RAMP2, RAMP3, RASA4, RASIP1, RDH13, RDX, RGCC, RGS5, RNASE1, RNASET2, RNF144B, RSRP1, SCGB1A1, SCGB3A1, SEC14L1, SEMA3G, SERPINB9, SGK1, SH2D3C, SLC26A2, SLC2A14, SLC3A2, SLC44A1, SLC6A4, SLCO2A1, SLCO4A1, SMAD6, SMN1, SORBS1, SOX7, SPATA13, SPNS2, SRGAP2B, STC1, STC2, STOM, STX12, STXBP6, SULT1A1, TAP1, TBC1D8, TBX3, TCIM, TEK, TGM2, THBD, TIMP3, TLE4, TLNRD1, TMEM100, TMEM165, TMEM37, TMEM88, TNFSF10, TNS1, TPM1, TPST2, TRIM56, TSPAN14, TTC28, TXNIP, VIPR1, VSIR, WARS1, XAF1, ZBTB16, ZBTB20, ZBTB8A, ZFP36, ZNF302, ZNF331
Column: NIHMS1624031-supplement-1624031_Supp_Tab4.xlsx-Cluster_19-Capillary
Caption: SCN7A and glutamate receptor GRIA1 suggest alveolar fibroblasts are excitable cells with glutamatergic input (**Supplementary Table 4**)

Paper: PMC7704697 (part 9 of 30)
